Paper: PMC9938546
Source: Rummagene, which extracts columns of genes from supplementary tables. Genes are given as human symbols even where the study used another organism, and not in the table's order.

Column: 12885_2023_10645_MOESM3_ESM.xlsx-Blad1-Supplementary_data_4
Caption: Supplementary Material 3
Genes (149): MAPK11, MRC2, VTI1A, OR2B3, FAM110B, THSD4, WFDC3, SLC17A7, CACNG8, TMSB4Y, EPS8L2, ANKRD37, PDZD9, TPP1, SLC2A6, DNAJC6, IL9R, TAF13, DCAF4, SPRR2A, TRIML2, COL5A3, OR10V1, BIRC3, ZIM3, ATXN1L, NFIL3, SOX5, CLU, PLXDC1, CSRP3, GADD45B, ANKRD18A, C4A, HEY1, LCN2, CLIP2, SAA2, CFB, CASP10, NPM2, PIK3C2B, GRIN2D, SERF2, CRACDL, IRGQ, CCL20, PDGFB, INCA1, TM6SF1, IFNGR1, CAMK2N2, SAA1, WBP4, DIRAS1, SYNC, KCNK1, ARC, ZSCAN16, STX1B, CBR3, ADIRF, IRAK2, TRIM7, ORMDL2, DDR1, FRMD3, SOCS1, CD247, DLGAP4, USP6, MMP7, C8orf82, CCL16, FBXL2, BMPR2, LIF, CALCOCO1, DST, FBXO34, GNRH1, AP1S1, ARNT, TBC1D3G, PPM1N, NPHP3, HEBP2, FAM227B, ELAPOR2, ST6GALNAC2, RSPH14, FAT1, NEU2, CATSPERH, MTMR11, CHMP4B, ACAP2, LRATD1, NIPAL2, FSD1L, TCF7L2, TNFSF18, SUPT20HL2, TMEM41B, MOAP1, RFX4, LAMA5, MYCL, RP2, ING3, RALGPS2, NBEAL1, CSKMT, IL6, TEKT3, SMIM1, MT-ND2, USF3, LRRC37A2, TXK, RNF185, SYT1, C4B, AKAP12, TPBG, RAB26, TRIM52, CAB39L, TMOD1, MAGEH1, DIO3, TIMD4, C3, GOLGA2, DCAF4L2, PTPN13, TTC23, PATJ, PIN4, PDZRN3, C1orf53, OSBP2, GRHL3, UGT2A2, APOBEC3G, PARVB, PAQR4, METTL25B, VEGFA

Column: 12885_2023_10645_MOESM2_ESM.xlsx-Mevalonate_cascade-Supplementary_data_2
Caption: Supplementary Material 2
Genes (6): FDPS, MVK, HMGCR, MVD, SREBF2, HMGCS1

Column: 12885_2023_10645_MOESM4_ESM.xlsx-DEGs_up-Supplementary_data_3
Caption: Supplementary Material 4
Genes (477): RNF149, SAMSN1, LAPTM5, HIGD1A, CDKN1A, SKIL, PLCB3, STRADA, RHOA, HNRNPC, YLPM1, ATP6V1E1, ZNG1B, RPL18A, MSRB1, FUBP3, ALDOA, TNFAIP2, PRKCB, HLA-DRA, LILRB3, TIA1, PDE7A, ALG13, RPS6KB1, NPIPA7, UCP2, STIM1, DDA1, SMARCD2, SOD2, ARF1, RUNX3, CYBB, HM13, LAIR2, SH3BGRL3, SMN1, HNRNPH1, HERPUD2, ADGRE5, PYROXD1, LAMP2, SLC38A8, SRSF4, SLAMF8, TBC1D2B, MSH2, RPS9, G3BP2, IL1R2, NBPF19, TMPO, GINM1, RB1, GET3, SUMO1, ENG, UBE2Z, CYLD, HERC4, EIF3F, VPS29, GCLC, CHD1, VKORC1, YARS1, VCPIP1, SIGLEC9, H1-4, MTCH1, TMSB10, ANXA5, PINX1, GLUL, USP34, LCK, SMAP2, NPIPB3, CYP1B1, MAPK3, CD47, SLC37A2, BSG, GNAI3, OPA1, CDC42, HYOU1, PSMB10, AHRR, PLAUR, S100A8, IRF9, IRF1, GPX4, CRTC2, UBE2W, TNFSF10, MFSD6, NPIPB4, NCF1, ITGB1, CD40, NEK2, DCAF5, DCAF8, DMTF1, CNNM4, FAM241A, KYNU, HSPD1, LYZ, MED24, TM9SF2, RAB3IP, CIRBP, SPG21, SSU72, RAI14, GPSM3, ANXA2, ARAF, COA1, GPATCH2L, TNF, KIAA0040, ASPH, LAT, MAP2K2, P4HB, MAP3K7, GDI1, TRAPPC10, FBL, ACTR2, PIM1, MORF4L1, CDC40, MRPS21, SIRPA, MIDN, HSPA1B, HMGCS1, MMP9, SECISBP2L, CCNI, HMGB1, SBNO2, GNAI2, UBE2M, TAGLN2, RAB22A, HNRNPF, CLINT1, NFRKB, CD46, EDF1, EMP3, APC, CSF1R, JMJD1C, PRMT2, ITGAM, RPS16, SRGN, DKC1, ARGLU1, CD74, S100A6, BHLHE41, HIPK3, RALB, SMIM7, CDC26, NAPG, SFXN1, RPS2, NRAS, PLEKHA3, ECD, MAPK1IP1L, PRDX1, BOLA3, CCL5, TMEM183A, USE1, NUDT9, FGL2, HLA-DPB1, ITGA5, RPS6KA1, IL1B, NPTN, NUP50, KLF2, OAZ1, ACTG1, PPM1B, CASP8, THTPA, AHNAK, TPD52L2, NOL11, ANKRD12, RPS26, SETD1B, RPL18, ZNF267, NARF, TYROBP, ANPEP, FLNA, LAPTM4A, RPL8, CALM1, CCSER2, CORO1A, LARP7, ZNF776, TADA2B, BID, PPP1R12A, FNDC3B, APOL1, DDX60L, FCAR, ITGB2, GBP2, PPP1R14B, RPL17, HNRNPK, ABRAXAS1, CS, PTPRC, CALM3, ATP13A3, TRAM1, PNISR, TXNRD1, CCDC117, CUL5, SPPL2B, MMADHC, GABARAP, TAOK3, EDEM3, SARS2, HERPUD1, IER3, PHF11, GNLY, STAG1, ARPC4, YPEL5, CD3E, PLEKHO1, ZFTA, MMS19, USP15, RNF103-CHMP3, RPS29, WASHC4, FGD3, ATG4B, HNRNPA3, EHMT1, CTSH, TMEM167A, PTMS, PCGF6, ASCC3, DENND11, KPNB1, TOMM7, PTPRE, RPL29, GFPT1, MAP4K5, FDFT1, M6PR, COG5, PHAX, RPS14, YIPF3, ELMOD3, SENP7, TXNIP, SNX9, RPL4, ZFAND5, GBA3, PSAP, CCDC152, TNIP1, CXCL16, LAIR1, SLC2A14, CAPRIN1, TNFAIP8, DENND6A, TMEM265, CTSB, PTEN, RPL6, TBXAS1, NRP1, PIK3AP1, PJA1, RAB5A, LMAN1, SKA2, BRF1, HAT1, CCL24, HNRNPR, HLA-DPA1, NOTCH2, MAN1A2, NSFL1C, S100A9, OGFR, STX3, CMTR1, SAE1, AP4B1, H2AC19, SAMD8, DNAJB1, NOMO1, DCTN4, ZFP91, NCF2, HDAC6, AEBP2, EIF2S3, CNDP2, REC8, COX7A2, RBM5, JUND, RTCB, MYOF, BUD31, SP110, HIPK1, SNRK, WARS1, IL10RB, MTF2, CNOT6L, WASHC2C, DPY30, VAPB, FURIN, KLF6, GSN, PLPBP, VIM, DOCK10, ATN1, RAD21, ATP6AP2, GK, SON, MYL6, TALDO1, IL10RA, TMEM248, BRWD1, NUMB, NDUFA10, NECTIN2, CEMIP2, C18orf21, RMDN3, FLVCR1, ARHGAP31, ZNG1E, ACSL5, ZNF302, SEC23B, NR4A3, RAB8B, UBA5, SQOR, EIF4E2, UBE2L6, EZR, ME1, RAB31, CAAP1, ARPIN, MRPS18A, ATP5PO, RACK1, CYP2S1, NFYB, TXN2, C5AR1, CFL1, FKBP15, PHF5A, CYREN, HLA-E, YWHAH, NUDT21, FOXK2, HLA-A, CXCL5, PRKRIP1, IL3RA, MTRF1L, RNF213, FASTK, IL13RA1, PSMB9, GANAB, ELF4, BTF3, PABPC4, STAT3, TGDS, DBNL, PACS2, ARL1, ARHGAP25, HLA-F, SLAMF6, SAXO2, NFE2L2, GPCPD1, GTF2I, SP140, SCAF8, HLA-C, CTSD, TGFBI, S100A11, NONO, ZNF160, RHOQ, SLC2A3, HLA-B, INPP5A, CSNK1D, CREBRF, MYO1G, TPP2, TBC1D3E, METTL23, CXCL2, CYBC1, PPHLN1, PIK3C3, FKBP5, PTPN6, SDE2, DPYSL2, GSTK1, PPCDC, PIP4P1, DNAJC21, ZFP36, PRP4K, LYPLA1, PTPN4, SEL1L, EMC2, PFKL, COPZ1, PNRC2, DGCR8, RRAGC, FTL, BRD4, STT3A, MRFAP1L1
